Paper: PMC3133729
Gene lists read by software from the paper's tables and supplementary files (Rummagene). Names were converted to human gene symbols, whatever the organism studied; row order is not kept.

Column: v1.xml-Table_1-Gene_Name
Genes (24): ACTG1 ALB COBL DPYSL3 EIF5A ERP29 GAP43 IRGQ MARCKSL1 MDH2 NME2 NRGN PDIA3 PIAS2 PSMA1 PSMA2 RAB3D SNCB STMN1 TAGLN3 TKT TRMT1 TUBA1C VIM
